Paper: PMC7565076
Source: Rummagene, which extracts columns of genes from supplementary tables. Genes are given as human symbols even where the study used another organism, and not in the table's order.

Column: microorganisms-08-01297.nxml--ID
Caption: cel48_490F_I & cel48_920R_I (modified after Pereyra et al., 2010 [14]; see Table 1 and **Table 2**)  Summary of primers to amplify glycoside hydrolases of family 48 (GH48) gene sequencesF1F2F3F4F5F6F7F8F9F10F11F12F13F14F15F16nR1R2R3R4R5R6R7R8R9
Genes (13): F7, F5, ATP5PF, F9, F10, CD1D, F8, F12, F2, F3, F11, CD1A, CD1C
